Paper: PMC8981310
Source: Rummagene, which extracts columns of genes from supplementary tables. Genes are given as human symbols even where the study used another organism, and not in the table's order.

Column: pr1c00879.nxml--gene
Caption: A few proteins show a remarkably large interindividual variation (**Table 2**)  Top 10 Proteins with the Largest Interindividual Variation (CV)TNCHRNRSTOMIGHMLYZCHI3L1ITIH1TCN1ARSA
Genes (8): ARSA, CHI3L1, HRNR, ITIH1, LYZ, STOM, TCN1, TNC
